Source: Rummagene, which extracts columns of genes from supplementary tables. Genes are given as human symbols even where the study used another organism, and not in the table's order.

Genes (23): C1QBP, CD55, CLK1, FASLG, FCGR2A, GATD1, GPRC5A, IFITM1, IFITM2, IFITM3, IFITM5, IFNAR1, IFNAR2, IFNGR1, IFNGR2, IL10, IL1A, IRF2, NXF1, PTPN22, RPAIN, SLFN13, SON
Column: v1.xml-TABLE_II-Gene

Paper: PMC5760323
